Paper: PMC8627049
Gene lists read by software from the paper's tables and supplementary files (Rummagene). Names were converted to human gene symbols, whatever the organism studied; row order is not kept.

Column: 13020_2021_535_MOESM2_ESM.xlsx-Sheet_1_QDLS_vs_H_regulated-Unnamed_4
Caption: 11,007 peptides, 1639 proteins and 1533 protein groups. In DIA analysis, a total of 1**2**  Additional file 2: Table S3. Significant differentially-expressed proteins in plasma of lung cancer patients
Genes (79): ABI3BP, AFM, ALDOB, B2M, BCHE, BPIFB1, BST1, BTD, C9, CA1, CA2, CAMP, CAP1, CCDC126, CDH1, CMIP, COL18A1, COL6A1, CST3, CTSG, EARS2, ENO1, FAM3D, FAT2, FBN1, FGL1, FN1, FUCA1, GRN, GSR, GTF2F2, H4C1, HBA1, HBB, HBD, HBG1, HLA-B, HSPA1L, ICAM2, IGF2, IGF2R, IGFALS, IGFBP6, ITIH3, ITK, KRT5, LCP1, LRG1, MAN1A1, MMRN1, MPO, MYH9, NRP1, OAF, PCSK9, PGLYRP1, PKM, PLCB2, POSTN, PRDX1, PRDX2, PRDX6, PRG4, PROM2, RAP1B, RBM22, RBP4, SAA2, SERPINA1, SERPINA5, SNX17, SPARCL1, SUN3, TAGLN2, TIMP1, TMC8, TTR, TUBA1B, VWF

Column: 13020_2021_535_MOESM2_ESM.xlsx-Sheet_2_QDYD_vs_H_regulated-Unnamed_4
Genes (63): ABI3BP, ACTN1, ACTN2, ALDOB, ALDOC, ANGPTL3, BST1, BTD, C9, CAMP, CAP1, CCDC126, CCL14, CDH1, CENPF, CMIP, COL18A1, COL6A1, CST3, DSG2, EARS2, FBLN5, FBN1, FGL1, GRN, GSR, GTF2F2, HSPA1L, IGFBP2, IGFBP6, KRT5, LCP1, LDHB, LRG1, MAN1A1, MMRN1, MPO, NRP1, OAF, PDLIM1, PGLYRP1, PIGR, PKM, PLEKHG3, POSTN, PRDX2, RAP1B, REG1A, RNASE1, RNASE4, SAA2, SERPINA1, SERPINA5, SFTPB, SNX17, SPARCL1, SYNM, TAGLN2, TIMP1, TNC, TPM3, TTR, TXN

Column: 13020_2021_535_MOESM2_ESM.xlsx-Sheet_3_QDLS_vs_QDYD_regulated-Unnamed_4
Genes (21): ALDOC, BLVRB, BPIFB1, CA2, CLIC1, CTSG, FAT2, FBLN5, GP5, GTF2F2, HSPA8, ITK, MYH9, PLEKHG3, PRDX6, REG1A, SRGN, SYNM, TPM3, TUBA1B, TXN

Column: 13020_2021_535_MOESM1_ESM.docx-4-Protein
Caption: differentiated QDLS or QDYD syndromes were enrolled in Urumqi Hospital of Chinese Medicine between 20**1**  Additional file 1: Figure S1. Quality control in the proteomics analysis. Figure S2. Venn analysis of differential proteins and lipids. Figure S3. PCA score plots of lipidomic analysis in plasma from human. Figure S4. Validation plots of the OPLS-DA models obtained using 200 permutation tests in plasma. Figure S5. Box plots for validation of ALDOC analyzed by ELISA. Table S1. Characteristics of the subjects. Table S2. List of TOF/MS parameters, Ionspray voltage floating (ISVF), The turbo spray temperature (TEM), Nebulizer gas (Gas 1), Heater gas (Gas 2), Curtain gas Declustering potential (DP), Collision energy in MS (CE in MS) and Collision energy in MS/MS (CE in MS/MS), Nebulizer and auxiliary gas, and scan range for positive and negative ionization mode. Table S5. Precision, repeatability and stability in the method validation of the plasma samples in positive mode. Table S6. Precision, repeatability and stability in the method validation of the plasma samples in negative mode. Table S7. The absolute values of correlation coefficients (|r|) between the proteomics results and the lipidomics results in NSCLC patients
Genes (9): ALDOC, ANGPTL3, COL6A1, CST3, DSG2, PCSK9, PRDX6, TUBA1B, TXN
